Paper: PMC11662563
Gene lists read by software from the paper's tables and supplementary files (Rummagene). Names were converted to human gene symbols, whatever the organism studied; row order is not kept.

Column: 40478_2024_Article_1896.nxml-Table_1-Gene
Genes (48): FGFR1 MAX FAT1 NSD1 ROBO2 SMAD1 LATS2 TP53 BCR HTR1A BCAR3 TSC1 H1-4 CD79A ZNRF3 TRAF3IP2 ZMYND8 BRCA2 TET2 CYP2C9 MAML1 CACNA1S SMYD4 MAD1L1 SOS2 TINF2 TBP ERBB3 TRAF2 ABCC2 SP110 NPPB ASXL1 BRWD3 HOXD11 GID4 MYC CECR2 FGFR4 BAZ2A MC1R SLC22A1 DNMT3B NEK1 TEAD4 BIRC2 CHD7 GLI3
